Source: Rummagene, which extracts columns of genes from supplementary tables. Genes are given as human symbols even where the study used another organism, and not in the table's order.

Genes (199): TLE6, SLC49A3, PITPNM1, MRPL53, ZNF536, BMPR1A, CT45A1, ABHD15, TMEM64, METTL27, TRIM9, KCNK10, TNFAIP2, NKX6-3, GBGT1, SLC33A2, SLC4A8, OR10Q1, NFATC4, SLC45A4, SCGB1D2, IFITM1, ATP5ME, SPACA6, MAPT, AOC2, ADIRF, SYNPO2L, TCP11X2, MMRN2, KCNS2, EXOC3L2, MAPRE1, POLR2L, HPX, NDUFA7, C20orf204, CCL4L2, SLC8A3, VENTX, ANKRD20A1, CTHRC1, SERPINA1, SHROOM4, ANO10, ASB16, STC2, RHBDL1, METTL3, BMPR1B, CRACR2B, CD93, SYNE1, CCNB3, NCAN, TEX28, TFPI, PHKA1, ZNF383, GRIK5, PRR23D1, ATP5F1E, KLHL38, ZNF480, RPL36A, RAMP1, RPS4Y1, PPP1R14D, TSPAN4, NPHS1, RAB33A, SERPINA6, CASTOR1, FSTL3, PVALB, TMC1, MTG1, RAB20, POTEB2, CAPN3, PSD, NDUFA13, TMSB15B, OR5B12, PIK3R2, CTNNA3, ADRA2A, COX6C, UPK3A, GPR174, VSX2, MICU1, DGAT2L6, GAA, HOPX, PGGHG, SLC7A2, FAM178B, USP26, CCL3, AKAP4, TOMM6, SENP3, KRT15, OR4C11, PRMT9, DRC10, MYBPC2, TFDP3, LRFN5, FERMT3, DUSP8, CLPSL2, TYRO3, GDPD2, PLAAT4, CRIP1, AFF2, H4C11, ZNF324, ZNF841, RPH3A, HSPB8, FAM187B, SRPX2, EFCAB3, DEGS2, TIMP3, SLC25A10, APOD, COL1A1, MTMR7, GPR119, KCNK15, H1-2, DIRAS2, BCAS4, HBA2, CREB3L3, DGLUCY, IFITM2, TMEM101, CHIC1, H2AC19, MICOS13, MMEL1, C17orf67, RAB31, PLAAT2, EVA1B, PTGER4, TTLL6, KRTAP5-7, C8orf74, ARHGAP45, CRYBB2, CA12, CLIC6, KRTAP4-5, CDX4, STC1, POFUT3, FAM133A, ESRRA, C5AR2, DSCAM, GPR4, GAGE12C, TCEAL6, DLG5, SPINK8, FASN, HAGHL, ADAMTS1, HMGCS2, C19orf33, SYTL4, SMIM22, NPNT, OR13C4, NHERF2, SLC17A7, TNNI3, TUBG1, CNTD1, SIM2, CT47A10, FPR2, H2BC5, ENTHD1, NPPC, PMP2, ZNF552, KRT38, CD300LD, SLC39A4, MB, TUBA8, GSTM1
Column: media-1.xlsx-epi_0-gene

Genes (222): VGLL1, FABP5, PIGR, COL6A1, STAC2, TF, BGN, SPIB, PDGFRA, ELF5, SOSTDC1, RGS2, PIK3C2G, ANKRD33B, KRT81, ALDH1A3, FMO2, TNFSF13B, PTCHD1, HAND2, ROPN1, HORMAD1, HEY1, PLOD1, PADI2, PRSS33, IRX1, HRCT1, PDE9A, SNORC, FNDC1, SLC43A3, SCRG1, DEPP1, SOX8, NTRK2, EDN3, LOXL2, FXYD6, L3MBTL4, FOXC1, AOC1, COL4A2, CPXM2, LTF, COL22A1, ITM2C, LDHB, HLA-DQA1, LCN2, FDCSP, FSCN1, MIA, RGMA, RGCC, IGF2BP2, GYPC, ACTG2, NID1, BCL2A1, TRPM8, SERPINE2, FOSL1, GLS, C5orf46, FAM171A1, ACAN, FRZB, TMEM158, ECRG4, KCNN4, SNAI2, GLIPR2, OSR1, CXCL3, PLAGL1, LAMP3, PTGDS, DDN, FBLN2, A2M, OR51G2, GBP1, NKX2-5, SIRPA, GPAT3, UGT8, KRT23, ID4, BARX1, CYYR1, PRSS12, CSMD3, MEF2C, CXCL10, ATP1B4, WIF1, NPBWR1, PENK, MMP24, NDRG1, KRT83, MAP7D3, BAG2, NDRG2, CLCN4, VCAM1, HAPLN3, PTN, GUCY1A1, PRELP, MAML2, ART3, MFRP, SLCO1C1, CX3CL1, MFAP2, APOH, CHI3L2, SOX10, IGF2BP3, PRKCA, CRISPLD1, FABP7, SDC2, CAPN6, MARCO, GAL, ODAM, DSC2, S100B, CCN2, KRTAP5-2, IFI16, CAVIN3, PCOLCE2, COL4A1, VIM, KRT16, CHST2, SFRP1, COL9A1, IGF2, SGK1, CCNA2, CSN3, GUCY2C, RNF150, ST18, IL34, PLEKHG1, GABRP, CTAG1B, ACTL8, FAM3D, WNT10B, PROM1, OR1K1, UBD, CHI3L1, COTL1, PTX3, RTP4, KLK6, IFIH1, ROPN1B, PLTP, IFNA8, PCP4, UCHL1, XAGE2, OLFM4, ARL4C, MMP7, HTN1, SLCO5A1, ISLR, CYRIA, SAA2, TRIM2, TLE4, TFCP2L1, SAA1, PLEKHB1, TNFRSF21, LRAT, GPX7, LAMA2, SLC28A3, ANXA1, ST8SIA1, SYNM, BACH2, MOXD1, KLK8, DMD, SPHK1, CCL28, LYN, EN1, CXCL2, KIT, CRABP1, BBOX1, PAK3, PRAME, LYNX1, MRAS, PLB1, WNT6, CSPG4, KLK7, PHLDA1, CSN1S1, SRSF12, RHEX, GSTA1, DOK5, UQCRHL, MMP27, S100A1, CRYAB
Column: media-1.xlsx-epi_1-gene

Genes (245): ITGBL1, TPM2, CALD1, C1R, ZNF503, MSRB3, LAMA3, JAG1, STAC2, RASSF6, FMO2, ECRG4, ID4, CAV2, SNCG, CCND2, PLXDC2, ANTXR1, AMIGO2, NEXN, TUBB2A, PAMR1, TCEAL7, FHOD3, SPHK1, FAT2, PRNP, MAMDC2, SYNM, CLMP, DMD, OXTR, NSG1, TLE4, IGFBP6, RARB, TAGLN, USP31, APOC1, TGFB1I1, ARL4A, SYNPO2, TNS1, C8orf88, SERPING1, PDPN, CES1, MT2A, TMEM237, TGFBR3, SGK1, CDKN1C, MYL9, ISLR, KLHL13, CCDC8, DLK2, TUBB6, TSHZ2, EDNRA, CLDN11, EDIL3, A2M, CC2D1A, CNN1, CNN2, C1QTNF4, WLS, IRX4, GAS6, COL17A1, CCL2, ITGA3, PDLIM7, SBSPON, KRT17, COL14A1, IFI16, IGFBP4, CDC42EP3, CCN1, CRIM1, CSRP1, COL4A2, ITIH5, TNS4, APOE, GYPC, ABCC3, ANKH, SERPINF1, CAPN11, GLIPR1, PDLIM3, DSC3, TINAGL1, HTRA1, KRT14, SCG5, PDGFA, TP53AIP1, CCN2, LAYN, KCNMB1, FHL3, PLPP1, CDKN1A, MT1M, ANXA1, OSR1, IL4R, SLC27A6, MCAM, TESC, LGALS7B, SSPN, GRP, HYCC1, NRG1, DUSP6, LTBP2, COL7A1, RIC3, PLEKHA4, ANXA3, DKK3, THY1, MATN2, SOCS3, NGFR, TREM2, DENND2B, TENM2, AXL, PTN, TP63, EGFR, DUSP2, SERPINF2, CRYAB, PALLD, COL18A1, LMOD1, EFEMP1, NNMT, PDE1C, CALML3, WIF1, MMP10, SAMD5, MT1X, MRC2, LIMS2, FERMT1, MYH11, ITGA2, FGF1, S100A2, RBMS3, ACTG2, CAVIN1, MME, MXRA8, CDH3, CD200, PIK3R1, FBXO2, TMTC1, FRZB, SNCA, GLT8D2, CAV1, SCPEP1, PROS1, TUBB2B, LGALS7, FST, GRIA4, DST, ITGB4, F3, PODNL1, TNC, ACTN1, FXYD6, COL16A1, SAA1, GPM6B, INPP1, FBXO32, GPNMB, ACTA2, CFI, PDLIM4, EDN3, ZYX, PLS3, KRT5, NPC2, COL6A1, BHLHE41, ANKRD65, IL17B, ATP2B1, FEZ1, ISM1, ITM2A, ADAMTS5, COX7A1, PLPP3, PPP1R14A, AMOTL1, NTRK2, SYT8, IL17RD, TRIM29, NRP2, CPE, GAS1, GRAMD2B, GEM, SFN, STK17A, MAP1B, CDH13, LAMB3, BICC1, SEMA5A, EMILIN1, IRX1, NTF4, MIA, GNAL, THBS1, EOGT, SEMA3C, ANO1, LAMC2, LBH, SNAI2, MYLK, MT1E, SPARCL1, WDR86, GPX2
Column: media-1.xlsx-epi_2-gene

Genes (213): H4C5, NHLRC1, SERHL2, NHERF1, RTL8B, PEG10, RBM20, CCDC9B, NAV3, HAAO, RBP1, PPP1R12C, NRIP3, HEPACAM2, ZNF184, AQP5, SMPDL3A, AK9, H1-2, SYCP2L, PRKG1, PDZK1, EPHX4, SLC5A8, DCX, ATP6V1G2, SESN1, ATP8A2, SULT1E1, UBA6, KITLG, CEP57L1, MARVELD3, MAPK4, UNC119, TMEM132A, MAOB, ACTN2, IFT122, GHRL, DEK, TRIM55, TMEM86A, CACNB4, TFB1M, RHOBTB1, ABCA12, CCDC28A, GCHFR, SSH2, SLC60A2, ANKRD13B, MT1G, G6PC3, SYNPO, DCPH1, BAMBI, SMIM31, C6orf52, KDM1B, H3C10, RNFT1, ABCC12, ACACB, PCMT1, TTC36, FBXL20, LTV1, H2BC15, LMO3, VSIG10L2, MPHOSPH6, LGSN, ANXA3, STMND1, CRYBB2, KIF13A, PEX7, H4C11, GGT1, TAB2, ITPR1, CD24, FAIM2, FRAS1, ETNK2, FMO1, VASH2, REPS1, MTRF1L, FAM8A1, ALDH2, LONP2, CLMB, SMIM13, ZNF391, AQP3, GIT1, ISOC1, MIEN1, TRAF4, RNF144B, FUCA2, PPIL6, WASF1, SERP2, SIRAL2, C9orf152, TMEM14B, H2BC9, SLC16A2, GCNT2, MLLT11, EOLA1, CKMT1A, MAK, CDYL2, C1orf115, SPINK8, ZNF689, EPM2A, TMEM14C, NDP, NR6A1, EEIG2, CCDC57, MRPL12, CENPX, CASD1, TRIB2, FIG4, ARHGAP8, IGSF21, TSPAN5, CHST1, PAK1IP1, ACSS1, SLC35B3, MARCKS, FDX1, SDF2, MPP3, DCD, RSKR, DHRS13, TMCC3, GTF2E1, NHSL1, CD164, THRSP, AIG1, MTCL1, TSPYL1, FZD7, STX11, ELOVL2, SMPD2, PLCD4, OSBPL6, ZBTB2, LRRC1, TAOK1, RCHY1, RPL23A, PEX3, DUSP4, FBXO30, ERAL1, GRB14, KLHDC7A, TFAP2A, ZBTB24, PITPNC1, TKFC, GPR6, ANKRD30B, ZUP1, FTO, HECA, SLC18B1, ZBTB22, CCL3L1, EGFLAM, PODXL2, KIF5C, NLRP1, ABRACL, AFP, POM121L2, H2BC21, HGD, TBC1D24, LIN7A, NCAM2, NUP153, HEBP2, ARFGEF3, STRADA, SLC14A1, BLTP2, CLEC3A, TAT, PISD, TPMT, TXLNB, SLC16A10, ABCC11, VTA1, AGTR1, CITED2, ALDH3B2, CRABP2, PHGR1
Column: media-1.xlsx-epi_3-gene

Genes (238): CXCL13, ABHD3, FXYD3, HOXA10, NEUROG2, SRARP, EHF, SH3BGRL, CLGN, ARHGAP6, OTULINL, TSPAN1, DDRGK1, CCNO, FAM221A, SPOCD1, GOLM1, ANG, IQGAP2, GPRC5A, UNC93B1, AGR2, PIGA, RAB30, FMOD, RHOBTB3, PRPS2, PRAF2, SYPL1, PIM3, PPM1H, ZBTB16, HOXB2, NR2F2, SEC22B, GPX8, HACD4, TIMP1, SLITRK6, AQP3, ATP8B1, TM7SF2, APMAP, IRF7, SCGB2A2, NOP53, JUNB, CREB3L1, TMEM144, CHN2, IFIT1, NTN4, NTNG1, LRRC26, SLC43A1, KLF4, GALNT5, BCL3, DNAJC1, CREB3, SMIM1, PIK3C2G, KAZALD1, UGDH, ICA1, RTN1, PTHLH, IMPDH1, CEP126, GLUL, CCDC126, IGSF21, PHGR1, COX7A1, SMPD1, HOXB8, CPLX1, TFPI2, DHRS7, GASK1B, ANKRD30A, HOXA9, CHAD, PSCA, MAGEH1, NOSTRIN, CD40, TMC4, KLHDC2, SLC44A4, BBOF1, ZFP36, HOXA5, NPDC1, TIFA, AZGP1, MAGED2, GLRX, SORD, TMEM25, MBOAT2, ATP5PO, GSTK1, ADCK2, SFT2D1, LIMCH1, FUT6, NIBAN1, XBP1, CEBPD, AGR3, BCAP29, SCUBE2, PIGR, GRB14, ASRGL1, YIPF2, CRISP3, CYP4F22, SYS1, HOXB7, TJP3, ZG16B, IGBP1, RETREG1, MPC2, ACSS1, STEAP4, PDZRN3, BST2, PRSS23, GPRC5C, PILRB, PLCB1, TRAF5, WFDC2, CCDC181, ARFGEF3, LTF, SEMA3E, PLA2G2C, RNASET2, DENND1B, PRSS8, YPEL2, WNT5A, SMIM14, PIGT, HSPA2, NKX3-1, TMEM98, BZW2, TNFSF10, SLC35A2, SERTAD3, ROBO2, BTG2, PPM1K, KCNK6, SLC44A5, GALNT7, MS4A8, COXFA4L3, SEC14L2, NPNT, CYP4X1, TMTC1, NUCB2, CITED2, DLL1, C6orf141, NDUFA5, CLDN4, TACSTD2, NDNF, TSPAN13, HOXB6, HOXB5, NOTCH2, HMGCS2, PIP, SLC26A3, CST3, CYBRD1, SLPI, MAOA, TPT1, PRR15, PRKAA2, RABAC1, MYBPC1, PTPRN2, MDK, TTC36, SAMD9, CCDC74B, IL20RA, MKX, MPPED2, STEAP1, HOXA7, YIPF6, OFD1, GPR160, ATP1A4, DNAJB9, ADCY1, HOXB3, SCGB2A1, TMEM248, ACP2, TRIL, SORBS2, MUC5B, GJC3, NAMPT, CFB, ICAM1, CCNG2, KDELR2, FYB2, SMOC2, LGALS3BP, STEAP2, FUCA1, NUDT4, SCGB1D2, CTSD, ZNF385B, ARMCX1, STK39, CYB561D2, CRAT, GALNT3, CLDN12, IFI6, TMUB1, NEK10
Column: media-1.xlsx-epi_4-gene

Genes (249): PRIM1, GINS2, ZMYND10, KIF14, NCAPG2, KNSTRN, CDCA3, BRI3BP, PARPBP, SKA2, KIF11, TROAP, UHRF1, CENPM, KIFC1, TACC3, SMC4, LMNB1, H2AZ2, ARHGAP11B, PIMREG, MIS18BP1, FBXO5, BIRC5, TIMELESS, KIF23, GPSM2, PLK4, STMN1, ARHGEF39, CDCA8, ITGB3BP, E2F8, ARL6IP1, CCNB1, CCDC34, H2AX, CPAP, MZT1, CDC6, OIP5, NCAPD3, TCF19, SHCBP1, MCM7, RAD21, DBF4, POC1A, BARD1, DNMT1, E2F1, PKMYT1, TUBA1B, GAS2L3, BRIP1, SKA1, DUT, SACK1D, INCENP, CENPH, H1-5, ATAD5, ELOVL2, MTFR2, XRCC2, ZDHHC12, CSE1L, GINS4, RAD54L, TOP2A, GTSE1, TEDC2, KIF15, RFC3, CENPK, HJURP, ANLN, SPC25, LRRCC1, CCNF, CDCA5, CKS2, NEURL1B, HMMR, FEN1, CLSPN, CALM3, TPX2, CENPA, HELLS, GEN1, TK1, MNS1, RAD51C, CKAP2L, DIAPH3, AURKA, NCAPH, KNL1, MND1, UBE2T, RECQL4, SGO1, DNA2, CDC25C, CCDC18, FANCI, KIF2C, NRM, DEPDC1B, DCK, TYMS, CDC20, MCM10, ASF1B, COMMD4, BRCA1, ESPL1, CCNE2, RRM2, CDKN2D, ZNF367, FANCD2, IQGAP3, RAD51, CIT, BLM, BRCA2, DEPDC1, CENPU, VRK1, ECT2, PCLAF, UBE2S, LMNB2, ASPM, BUB1, CDK5RAP2, CHTF18, KIF4A, CDK1, SMC2, SPC24, MKI67, CIP2A, GMNN, KIF20A, LIG1, BUB1B, CCNA2, CEP152, GINS1, NUSAP1, TUBA1C, TMEM106C, GGH, TRIP13, MASTL, PHF19, POLQ, UBE2C, TTF2, RMI2, BUB3, NUP107, CKAP5, CCNB2, DTL, SPDL1, SMC1A, TRIM28, CENPF, MELK, PGP, RNASEH2A, MYBL2, CHEK1, ZWINT, DNAJC9, RACGAP1, MCM3, PCNA, MCM4, FAM111A, CDT1, DHFR, EXO1, PTTG1, TMPO, SYNE2, CDCA2, KNTC1, PBK, HMGN2, HMGB1, H4C3, NCAPG, DLGAP5, RRM1, ATAD2, DSCC1, PRR11, PRC1, NUF2, HMGB2, SKA3, CKS1B, FOXM1, CDKN3, CKAP2, PSRC1, PLP2, ORC6, DSN1, AURKB, TUBB4B, SPAG5, CHAF1A, NEK2, CEP55, TMEM97, CENPE, NSD2, RAD51AP1, CDC45, MAD2L1, STIL, H2AZ1, KPNA2, KIF18B, DYNC2I2, EZH2, SUZ12, NDC80, NEIL3, ANP32E, ARHGAP11A, ESCO2, SGO2, PLK1, TTK, LRR1, FAM111B, DTYMK, CENPW, KIF18A, WDR90, RTKN2, MXD3
Column: media-1.xlsx-epi_5-gene

Genes (248): ARL6IP1, COX7A2L, NANS, SGCE, EIF5B, PPM1A, TMEM219, POGZ, MRPL33, DDX17, NCOR1, RHOB, MKRN1, ATP1B1, ERGIC2, KAT6B, PTP4A1, ZFP36, TMCO1, TXNIP, METTL9, TOR1AIP2, ANTKMT, RSL1D1, ATF4, MZT2A, C11orf58, ACBD3, F11R, UHMK1, ZFAND5, STMP1, SGK3, MUC1, KRTCAP2, EIF4E, MGST1, CHP1, SCCPDH, SCGB1D2, IRF2BP2, MIDN, NME4, CTSD, IDH1, SEC63, THSD4, ISG20L2, SYPL1, EIF3M, SELENOH, ARL6IP4, RPS27, NDUFB8, CERS6, DDX3X, TGIF1, RALBP1, CD46, CNPY2, ARF3, CANX, ADSS2, EI24, SSR2, VAPA, TMEM230, TRAM1, RNF115, XBP1, MLPH, ACADSB, VAMP2, SSR1, TSPAN5, STARD10, GPATCH2, SOX4, SCGB2A2, UFC1, SMIM7, TMEM165, TMEM87A, MIDEAS, LTAP1, VKORC1, JTB, NAA38, UCP2, ERBB3, CRIP1, RAB6A, ZNF281, NAXE, UBE2D3, CYB5A, NFATC4, EIF4B, WEE1, MAFF, MPC2, CNIH1, COXFA4L3, PDXDC1, TMED7, ERLEC1, TC2N, MRPL55, TOMM20, CANT1, NOP53, HACD3, RPL36A, SMIM22, EIF3F, AP3S1, HSPB1, MPG, NR4A1, SUMO1, RAB4A, SRD5A3, TMED2, RPS15A, TRIB1, CCNI, YPEL5, TSPAN13, PKIB, TSC22D3, ID2, VMP1, TMEM183A, OSTC, FAM133B, HNRNPU, C1orf21, CD164, CCNG2, APH1A, ALKBH7, MORF4L2, RGS10, SUCO, MRPL57, TUFT1, CDC42SE1, RAB1A, SYAP1, HAPSTR1, SYT1, CHURC1, DAP3, SLC39A6, DYNC1I2, CAPRIN1, LMAN1, JPT2, HAX1, GPRC5A, GSPT1, EIF2S3, APOD, DSG2, EGR1, GLUL, CFD, CAPZA2, CTNND1, MGST2, MGP, HDDC2, LAMTOR2, YWHAE, TMBIM4, DHRS2, UQCRC2, EIF4A1, EVL, BTG2, NDFIP1, COPA, SMIM26, AKAP9, FOS, FOXP1, TPM4, TMEM33, RBMX, MARCHF6, CSNK1A1, TGOLN2, IGFBP5, RWDD1, PAPOLA, LMNA, TSC22D1, TFF1, SDHC, TM9SF3, GOLPH3, SFT2D1, HNRNPA0, CHCHD5, ENTPD5, YIPF6, TMEM256, TOMM22, TPM3, SMIM14, UAP1, S100P, RBM47, PTP4A2, PYCARD, KLF6, SPG21, PSMD4, TMEM9B, FOSB, BROX, MAP7, KIF22, ELP2, CHMP3, LAMTOR1, EBPL, RAB25, ADIPOR1, HIGD2A, YIPF3, IER3IP1, IER2, SAR1A, HOXB7, ZFAND6, MARCKS, METAP2, OST4, RPL31, TOB1, ZG16B, RPS3, BMPR1B, WAC, ELF3, CREG1, PBX1
Column: media-1.xlsx-epi_6-gene

Genes (245): GADD45GIP1, KRT7, SRM, SRP9, PARK7, IFI27, GTF3C6, PCBD1, GNLY, PTGES3, RPL18A, ACP1, RPL28, HSPE1, SCOC, CCDC124, TMEM230, COMMD3, CLIC3, ARLN, ROMO1, RNF181, SNRPD2, HMGN1, RAB25, MUCL1, RPL36, GTF2H5, UQCC2, PFDN5, NDUFB4, LSM7, GNB2, ABRACL, TXNDC17, BUD31, NDUFS5, PRMT2, UQCRB, PEBP1, FKBP3, DDAH2, CLPSL1, HEBP2, ATP5MK, MRPL20, DYNLL1, RPS12, CRACR2B, UQCRH, TMSB10, NDUFV3, NDUFC1, ATP5F1C, MZT2A, RRAS, ZNHIT1, NDUFB11, COX6B1, TPRKB, HINT1, C11orf58, PCMT1, KLK11, SPINK8, SIVA1, H2AZ2, ATP6V1G1, NDUFA6, PDSS2, FAM162A, BTF3L4, MTRES1, MRPL41, SLC25A3, TXN, POLR2I, SEC61B, NME4, TXNL4A, MPC2, CKB, ECHS1, OST4, COX14, ARPC3, PNKD, LAMTOR2, ATP5MJ, UBE2L6, SERP1, PRDX1, RAC1, UQCR10, DYNLT1, TMEM167A, TAF9, RTRAF, JPT1, NDUFS8, FTH1, ATP5F1E, PSMA2, MRPS33, LSM6, SF3B5, WDR83OS, CLIC1, AP3S1, PET100, CDC42, PSMA1, PPDPF, RPS3A, VDAC1, STMP1, COX20, LDHA, ARPC2, MORN2, RAB4A, GUK1, RBM3, RPS26, OLA1, GDI2, ATOX1, PPP1R14B, RPL41, LSM4, TMA16, BLVRB, TIMM10, COX5A, NDUFB2, NDUFA11, MSRB2, ELOB, NACA, CD24, AURKAIP1, THOC7, SKP1, GPX4, UBE2E3, PSME2, RABAC1, VDAC2, ATP5MF, REX1BD, AP2S1, FAM177A1, DDT, EIF3K, PAFAH1B3, ATP6V1F, SNX3, PPA1, UQCRQ, SERF2, UXT, PHPT1, SELENOP, NUDT8, POLR2J, ZCRB1, TNNT1, RHOC, NAA50, METTL5, PRELID1, UBA52, GCHFR, LSM3, NDUFA12, MAP1LC3B, HMGN2, CALM1, METTL26, TFG, ADK, SH3BGRL3, AKR1A1, SNRPF, PDCD10, DYNLRB1, CTNNBIP1, RPS21, UBL5, MZT2B, NSA2, BNIP3, RBM8A, MYL6, SUB1, LMO4, ATP5MC3, DSTN, TMEM141, COX5B, PSMB1, PCNP, TOMM20, SSBP1, SYPL1, FKBP1A, NAMPT, GNG5, ECH1, NDUFB7, SEC61G, GGCT, RWDD1, COPS6, GSTM3, GSTK1, LAMTOR4, PPIA, SUMO1, C1orf122, NUDT1, S100A11, POP7, C19orf53, RPL22, RPL37, CYB5A, GAPDH, ALKBH7, S100A10, PGLS, COX7B, AP1S1, NDUFA3, RNF7, RBX1, PSENEN, RPL24, DBI, EDF1, CBR3, SUMO3, LSM5, COPS9, RPS28
Column: media-1.xlsx-epi_7-gene

Genes (190): KRTAP9-6, PSG3, SLC2A4, TSSK2, TEX101, NEURL4, FAM209A, MYO18B, RNF113B, LIPI, OR10G7, SPATA25, CYP4F3, ERVV-2, ZIM3, TMEM74, SPACA4, RETN, MAGEB3, CD300C, PSG8, ARHGAP44, LRRC36, ACRV1, ANGPTL6, EBI3, OR4D1, SPNS3, CDY2B, SLC22A6, NLRP13, SLC39A12, LILRA6, SFTPB, OR10V1, GPR42, ACTL9, KRTAP4-12, SMIM21, KLK9, GOLGA8G, DHRS7C, TAS2R13, RSPO3, GP1BA, MAST3, MRAP, CLEC17A, DEFB105B, GNRH2, SIGLECL1, OR7E24, RNASE11, RNF125, OR56A1, DNMT3B, CTCFL, CD209, GAL3ST1, KCNJ10, HSFY2, GALP, PRODH2, LRRC37A, DEFB104A, C18orf63, ANGPT4, ARHGEF18, KRTAP23-1, CCL15, KRTAP20-2, KRTAP4-6, DAZ1, MC2R, PHF21B, DEFB132, KIF19, BPY2B, INPP5J, FAM90A1, KIR3DL1, OR6Q1, VRTN, C16orf90, CCL23, TMEM88, PKDREJ, HRH4, PLEK, CNDP1, OR1I1, GOLGA8F, KRTAP6-1, KRTAP4-4, KCNK18, OR1G1, TSPY1, KRTAP19-6, FLCN, DEFB125, SSX3, KRTAP1-3, SSX5, OR5AP2, BTBD17, PATE1, PRM3, CDY2A, POU3F4, MYT1, ROM1, DEFB103A, SPACA7, SNX32, RIT2, PRDM7, KCTD19, KRTAP2-4, PSG9, CYP2A7, KCTD14, OR8A1, MAGED4B, CPSF4L, PATE2, SERPINA9, CA4, FOXD4L3, PSMB11, ERG, MMP2, VCY1B, KCNE2, WNK4, HMSD, STARD6, KRTAP4-2, KCNJ2, OR8B12, P2RY4, NLRP9, FBXW10, FGF6, BFSP1, RAD21L1, OOSP2, SLC16A8, NECAB2, DEFB123, C22orf42, IFNA13, CCDC116, MYO15A, REDIC1, DEFB119, SLC25A52, KRTAP9-1, SERPINA10, ZSCAN5B, DAZ4, RLN3, SBK3, OR9I1, CALR3, SLC5A12, OR5A2, TEKTL1, RBMY1E, SCRT2, ETS2, KLK4, OR7D2, WNT9B, FBLN1, CCDC42, OR4Q3, IGLON5, UTY, DEFB116, GP1BB, PATE4, OR7A10, ANKFN1, TBC1D3B, FSD1, CCDC40, ADRA1D, ENPP7, OR7G2, KRTAP21-1
Column: media-1.xlsx-epi_8-gene

Genes (211): LRRTM3, CPLX4, KCNS1, POLDIP2, TTLL6, PCMTD2, TFDP3, MAPRE1, MRPS24, ECM1, KRTAP20-3, PPAN, ADPRM, RABGGTA, WDR83, GRK1, UPK3A, SENP3, SLC52A3, VPS51, TMIGD2, KCNJ5, TICAM1, NTF3, ATP4B, TMEM164, L2HGDH, COPS3, GAA, LRRC37A2, UNC5B, LPCAT2, DAO, SMIM21, FPR2, CTHRC1, PRSS21, DBNDD1, ID1, CBLN3, UPF3A, PGPEP1, SLC47A1, RPH3A, KRTAP5-8, RASA3, POLI, STXBP1, DEFB126, CT47A10, NPIPB15, ZNF287, ATF3, RPP30, IL17D, MFGE8, GGTLC1, CHAMP1, TMEM220, TPPP3, TIMP2, TXNDC16, SERPINB10, CCAR1, TOMM6, FLT3, OR4K5, PPEF1, PLAU, TIGD7, ALKBH5, ZNF555, TSHZ1, CASS4, SLC25A29, TAF1L, CCL18, ACAP1, PPP1R14D, KNTC1, BPY2, DNMBP, KIF20B, TAF6L, DOC2B, CYB5R2, SHD, OR3A3, TNFAIP1, RFX2, SLC2A10, ANKRD22, GRAPL, TMSB4Y, OR4K2, PIGA, YME1L1, SLC25A10, ACD, KLK5, SLC35G1, KRTAP13-1, HEPH, RDM1, PASD1, MAP3K15, ZNF625, ELAC2, TCEAL5, DNMT3B, SLC39A9, LGI1, PPIA, SERPINB8, RAD51B, INTS5, RABL6, ZBTB42, TMEM229B, POTEG, CCKBR, ABCB9, GJA3, COX6B2, CD300LD, SH3KBP1, TLDC2, TUBA8, GID4, ZNF841, PIPOX, P2RY6, CNTNAP1, ILK, AICDA, GPR142, ADORA2B, PES1, MS4A3, BAIAP2L2, KIF7, ICAM5, TFDP1, SPIDR, CYLC1, TMIGD1, RSPO4, TAF4B, KRTAP4-5, ENTHD1, KRABD2, ZNF182, SIRT7, NEURL2, MACROD2, GDPD4, CUZD1, NACC2, RNF112, ZNF432, NCAN, CDC6, NOTCH3, NRG3, NGRN, OR52D1, MT-ATP8, NAA38, TCEAL2, VSIG10L, ATXN10, DDTL, ANAPC16, MPLKIP, TCF7L2, HOXB4, FDXACB1, ETS2, NCAPD2, CAMK2G, ZNF134, FAH, URAD, THEM6, DEFB118, SMIM17, SECTM1, SCNN1A, GALNT16, PRTFDC1, RNF138, CD93, CORO1C, PIGL, TTR, CLDN14, HECTD2, UBAC1, IGF1R, SIRPB2, CABYR, PLA2G3, PABPC5, FAM168A, DHRS13, MYBPC1, ZSCAN2, PNLIPRP3, ZNF383, POFUT1, ZNF516
Column: media-1.xlsx-epi_9-gene

Genes (237): HOXC9, MEGF9, HS6ST3, NXNL2, SORL1, ANKRD28, NEK10, SRRM3, MAGED2, IGFBP4, PEG3, KDM6B, GRPR, FAM241A, TMEM150C, STMND1, AK5, SRARP, C3orf52, DOC2A, FOSB, AREG, AFF3, SPEF2, DHRS2, FAM3B, MUC2, ATP1A4, RAB27B, PDE5A, HSPH1, RND1, ST8SIA6, PYDC1, SLC22A5, DMPK, BHLHE40, MARCHF8, DNAH5, S1PR3, SYTL2, ZBTB18, SEMA3B, RIC3, C17orf58, CAPN8, CMYA5, SYT1, ATP5MC2, GLRA3, FBP1, ACADSB, CDKN1B, KLF2, KIF16B, RAI2, PRRT2, IL20RA, RBM47, NEK5, MSX2, ZFP36, CACNA1H, HOXC8, TRPM5, ZFAND2A, ARHGAP40, KIF5C, DYNLRB2, PSCA, RGL3, MUC6, MAGI3, NPW, MYB, ENPP5, ZNF92, CFAP184, ST6GALNAC2, DCDC2, TBC1D9, NRIP1, FAM110B, CCDC74A, LRP2, NTN4, CREB3L1, PLIN5, CFAP69, CAMK2N1, SEC14L2, SCGB2A1, PRLR, DUSP5, MEIS3, HSPA1A, ERBB4, KIF12, MDM2, AMZ1, SEMA4A, SOCS2, BCAS1, INPP4B, BCL2, FOS, TTC39A, SYBU, FRG2, NECTIN2, RNF223, SCGB1D2, NAT1, REEP1, GREB1, ABAT, NBEA, SLC40A1, BPIFB1, FRS2, MUC5AC, PLAT, CTNND2, EGR3, BCAM, RABEP1, SLC44A1, PGR, BNIPL, IL6ST, CFD, BPIFB2, DUSP10, TSPAN13, PDK4, FAM184B, SUSD3, ESPN, EBF4, SLC39A6, SHROOM1, SOWAHA, LONRF2, SCUBE2, TCIM, ERLIN2, MS4A7, ANKRD30A, MUC5B, RAMP3, PHLDB3, DNAJB13, NOSTRIN, ANXA9, KCNF1, ZNF703, ABLIM3, ADCY1, ZMAT1, GDF15, GATA5, ERICH3, GDPD3, RAB11FIP1, IRGQ, RANBP3L, ATF3, FOXA1, BTG2, VTCN1, TTC6, MBOAT1, OBP2B, FMO5, RHOB, IKBKB, VAV3, MSMB, EFHC1, DACH1, MAP3K1, WEE1, FGFR3, IRX2, PRSS22, PDZK1, IRS1, HOXC6, AGR2, TMEM26, TBX3, LYPD6, SELENOM, TANC2, PYCARD, CSF3R, TENM3, DRC11, PLA2G10, ARHGEF38, MLPH, TFAP2B, CYP4X1, RASD1, RALGPS2, IL20, PTGER3, N4BP3, CPLX1, VSIG10L2, CCNO, SCGB2A2, KCNC2, IGF1R, GDAP1, LRG1, PTPN13, ATP7B, HOXD8, VSIG2, TIPARP, YPEL2, RBM24, GNG3, SELENOW, DRC3, GPM6A, HSPA6, TMEM45B, PIEZO2, GFRA1, AFDN, NME5, CYP4B1, INHBB, SHISA2, RNASE4
Column: media-1.xlsx-epi_10-gene

Genes (199): PAPSS2, CAPN13, PLAAT1, CASP14, KRT10, MED1, CALML5, AQP5, FGG, BMP4, NXPH1, LIN28B, UGT2B28, ATP13A5, CEACAM6, FGD5, PADI3, ENPP3, FSIP2, CXCL17, KLRF1, ANXA2R, LBP, CRMP1, HOPX, EPHX1, SOX11, TRIL, ATP13A4, EPHB6, JPT1, FUT3, SMIM31, TSPAN8, LPAR3, MACO1, AMH, SAMD11, SUSD2, AKR1B15, TMEM40, MAGEA3, GLYATL1, QPRT, LBX2, LCT, TMEM238L, FGFR4, KMO, HGD, IDH2, AADAC, ARX, CTAG2, FZD4, HDAC9, ABCA7, NUDT8, SELENOP, JAKMIP1, ETFA, ACKR2, LRATD2, STX19, TCAF1, EGLN3, TRIR, CSAG1, KYNU, AKR1B10, HPGD, RNF43, SLC15A2, SOX2, TCAP, RTL8C, C1QTNF2, CLIC3, MSL1, MUCL1, CACNB4, SPX, TGFBR1, KRT7, PAX9, COL5A1, TMEM45B, GNS, GRB7, CLCA2, GNE, TRPV6, HMGCS1, SSX7, EPOP, SIX2, CASP10, MVD, GNAI1, DKK1, ABCC11, IYD, KCNJ12, TTYH3, TRIM7, DUSP6, GIPC2, ATG5, MTRES1, LKAAEAR1, RASSF3, TDO2, CBR3, GRB10, CYBC1, CLEC7A, TMSB15A, ERBB2, APOL4, PCDH7, RTN4IP1, C2orf72, PSMB3, CKB, KRT20, GGT1, SREBF2, PNMT, SQLE, ABCA12, COX7B2, ME1, APOD, QRSL1, PDSS2, MIEN1, GUCY1A1, MAGEA1, SYCE1, FADS2, ERO1A, PGAP3, ORMDL3, GJB1, RNF39, PRAC2, ACY3, GSDMB, NIPAL2, MAP3K5, STXBP5L, CLTCL1, DNAH11, HS6ST2, TMEM86A, CNTNAP2, MAB21L4, RAET1E, PSMD3, GUCY1A2, TEX9, CLGN, CD24, MED24, CRLF1, TFPI, TBX10, SLC16A14, NR2F1, MAEL, UGT2B11, SLC35C1, MUC15, STXBP6, BRINP3, TFAP2B, ISL2, PRKAR2B, RRM2, VLDLR, MMP15, GABRE, ERG28, ABCC2, CPA4, SRPK3, HSD17B2, C2CD4A, EFS, TDRD1, STARD3, CRYM, FAM111B, TTLL7, GLYATL2, SLC41A2, TBC1D30, G6PD, PTPRS
Column: media-1.xlsx-epi_11-gene

Genes (202): GPC6, CDH13, CLDN10, MFAP5, XG, NTSR2, PDZK1IP1, E2F1, GPR143, CDKN2B, FFAR2, MT1X, DLX6, TYMS, NMU, TIPE3, LGALS7B, RRM2, S100A2, PLS3, FAM81A, DLX5, EGFL6, GJB5, DDIT4, SLC6A14, SPINK1, VSNL1, MALL, GJB3, GGH, HR, VGLL1, MAP7D2, IGFBP3, IGF2BP2, SLC51A, CRYBG2, CCL20, IL36G, S100A9, E2F2, PCCA, INAVA, TEX30, LAD1, PIM1, ANXA8L1, FAM78B, ABCC4, CAV2, NPR3, CHI3L2, LPL, KCNG1, RHOV, FGFBP2, RBP7, RARRES1, ATP1B3, TPST1, GJB6, DENND2C, RAET1L, SERPINB3, FAM107A, IDO1, PI3, RPL39L, CAPNS2, RAB7B, PCLAF, KRT14, GXYLT2, DSC3, MFGE8, SPRR2D, CHST6, NOD2, TMEM213, GJB2, HPSE, POGLUT2, PSORS1C2, COL19A1, SERPINB5, DEUP1, DIPK1C, SPRR1B, PGBD5, EPHX3, TSPAN7, DSG1, GPAT2, TMEM158, GPR87, CXCL1, ID1, SLAIN1, LHFPL7, FAT2, FGFBP1, SERPINB7, FOXQ1, FAM43A, C1QL1, TFF2, ALX3, KRTDAP, DMRT2, BMAL2, PIMREG, SPRR2E, ASF1B, CSTA, MRAP2, STEAP1B, PROS1, A4GALT, CFAP58, FOXC2, CXCL17, SBSN, CSTB, SPRR2A, SLC60A1, IL20RB, KRT6B, SERPINB4, TMEM45A, CLDN1, C6orf15, SEPTIN3, LCN2, S1PR5, KLF5, DEPP1, CTSV, SMC1B, RHBDL2, PSAT1, IL36RN, GADD45A, TFDP1, IRX4, PGPEP1L, SPINK6, LY6D, S100A8, LIF, CDH19, CALB2, NME9, CERS3, KRT6A, CEP55, RHCG, MYL11, TLCD4, SH3KBP1, LEMD1, CCNE1, SCEL, SAA1, PRRX2, COXFA4L2, CTSC, PTX3, SLC39A2, MYBL2, GAS6, GRIN2A, PPP1R14C, FOXD1, HS3ST6, FGA, SLC1A3, SDR16C5, RUNX3, PCSK9, KCNH2, DMKN, SPC25, KRT17, GALNT13, HRK, NDN, SERPINB2, MRAS, CPNE2, TGFBI, SLPI, HSPB3, NMB, TGM1, CDKN2C, DSG3, PKP1, CT83, TNFAIP6, PLCXD3, VNN1
Column: media-1.xlsx-epi_12-gene

Genes (177): CLDN14, ZNF572, ASIC2, IFNA21, OR10H3, ZPLD1, TMED6, DEFB121, BEND2, CIMAP1D, ISM2, TMSB4Y, DEFB124, DUXA, MAGEA9B, CCIN, SYT3, USP50, CDX2, ZNF804B, GSX1, CLEC4C, OR1M1, LRRC37A2, SLC18A2, PABPC5, SPDYE2, CDHR3, CACNA2D3, GPR101, OR10A4, OR52L1, OR3A2, PDILT, CLDN2, OR7A5, RFPL4A, KRTAP20-3, C11orf16, SPANXA1, OR56A4, OR52E8, ERN2, NOG, CDH22, CGB7, OCSTAMP, MEFV, RBMY1D, CCDC172, PEX5L, GGTLC1, GRIK1, NACC2, RPGRIP1, GALNTL6, HDC, FLT3, SUN5, BPY2C, ADRA1A, SPACA3, LCN15, PSG1, CYP11B2, RBMY1A1, RPP30, VAX1, TBC1D3F, CASS4, C16orf78, DHH, PPEF1, DCC, SHISA7, GSDMA, SERPINB10, RASGRP4, WDR72, TLL2, RPEL1, OR1L3, GALNT9, CPB1, ACSM4, DYNAP, SLC22A12, BDKRB1, PHACTR3, OR1D2, TMEM132C, GRIN3A, GRIA2, DAZ3, OR8S1, KCNS1, CDH7, SLC14A2, SHOX, PDYN, IL40, NPIPB9, FAM216B, MTUS2, DEFB126, C11orf42, FBXO47, NUDT10, PDZRN4, SIRPB2, OR52D1, NUTM2G, OR1F1, KRTAP13-1, CYP17A1, CGB1, HPR, C11orf91, CUZD1, MYO1A, MAGEB18, SIGLEC14, KRTAP29-1, TAF6L, KRT222, CDRT15, PSKH2, GOLGA6B, CSRP3, HVCN1, CLEC4M, KIR3DL2, CABYR, CCL18, SEC14L5, OR7G3, PRKACB, BOD1L2, OR6X1, PMCH, OR7D4, DEFB118, NLRP10, FCAR, RSPO4, KCND2, LIM2, FOXA2, MACROD2, LILRB2, TMC3, CNTNAP1, SOX3, NALF2, HOXB4, OR4D10, RPS4Y2, CEACAM18, DNAJC5B, CNTF, OR7G1, MRGPRE, ASCL1, TLDC2, RIMBP2, KBTBD13, NDNF, SPATA31A3, LPCAT2, WSCD1, CNGA4, OR52A5, KLHL1, ART1, OXGR1, RFX2, TMIGD2
Column: media-1.xlsx-epi_13-gene

Genes (241): HEXIM1, CAPN8, DUSP6, CTSZ, SERPINA5, LRRC75A, MYLIP, C8orf34, PHGR1, ADAM28, RTBDN, TWIST1, PSMA2, TNNT1, FCGRT, RERG, SRSF6, CDC42SE1, CEP131, PHLDA2, N4BP2L2, SMDT1, PLK2, KRT18, TPBG, TUBA1A, AAMDC, RAB11FIP1, SOX15, MEAF6, DCAKD, ZNF703, CST6, CST3, KCNU1, AKR7A3, YWHAE, CAMP, RPL36A, SLC12A2, DNAJC12, DDAH2, AREG, MRPS30, BAG4, PCSK1N, CORO6, SELENOW, MICOS10, FAM234B, RUNDC3A, ANKRD30A, MAOB, AGR3, TRPS1, ARC, EGR1, PAQR7, SRI, ATF4, EEF2, YPEL3, PLPP5, HSPA1B, COMT, HSPA4, RAP1B, RNF152, KRT19, AFMID, C6orf141, DUSP4, MAGED2, RND1, EID1, CADM2, EIF4A2, EIF3E, TBCB, PGF, EIF3D, HMGB1, RASD1, TOB1, SYT10, UBE2S, BEX1, COPS9, HSPH1, FXYD3, SPTSSB, TMEM47, EVL, CTNNB1, ALG8, DDHD2, ITPR2, ID2, CSNK1A1, IRF2BPL, CHGB, RPL26, S100A6, RACK1, ZSCAN18, DDX5, RSL24D1, HNRNPA1L3, RIN2, ANO1, CLSTN2, ADNP, KRT8, CA2, SET, EIF4A1, IMPDH2, HHATL, TM4SF1, GATA3, MRFAP1, CTTN, COX6C, GADD45G, HSPA2, BAG1, TCEAL4, MTIF3, C1orf56, CXADR, MBOAT7, PTHLH, RPL21, CIRBP, UBC, EVA1B, RGS16, CBX6, SEZ6, FGF4, PPP1R15A, INSR, PNMT, PAH, CLNS1A, SEZ6L, MGLL, GTF3A, GADD45B, CLDN7, FGF10, AFF3, WTAP, C6orf62, SUMF2, RPL31, ADIRF, CHMP4B, SEMA5A, NPPC, NOP53, MAP1B, CPLX2, MEGF10, LY6G6C, UGCG, MDM4, ETFB, EIF5A, HSP90AA1, NDUFC2, CCZ1, SCG2, AGTR1, CASK, TPH1, PPP1CB, BTG1, SCGB2A2, SRSF3, TPPP3, TBX3, ARF6, NDUFB8, NARS2, INTS6, BPIFB1, ATP5F1A, MZT2B, NBEAL1, NSD3, SRSF2, MLPH, SHISA2, MYADM, RPS17, SRSF5, KLF4, UBB, COL2A1, IFI6, GDF15, CDC42, FGFR1, SYNC, LMCD1, S100A14, TMEM54, STMN3, RSF1, PER2, LSM1, TMED2, MS4A7, PCSK1, TFAP2C, CAMK2N1, RPL17, LYPD6B, TRA2A, AMFR, UBE2W, PRSS23, TCIM, XBP1, TFF3, HNRNPH1, TNRC6B, CXCL14, SDC4, PFDN4, TRH, SRSF9, PHKG1, TSPYL1, HSPA1A, SLC66A3, POLR1D, ASPH, NPY1R, FADD
Column: media-1.xlsx-epi_14-gene

Paper: PMC11952505 (part 1 of 5)
